Paper: PMC11878774
Gene lists read by software from the paper's tables and supplementary files (Rummagene). Names were converted to human gene symbols, whatever the organism studied; row order is not kept.

Column: pbaf001_supplemental_file.docx-2-RNA_protein_marker
Genes (6): CD276, NCAM1, CD44, FAS, PTEN, HAVCR2

Column: pbaf001_supplemental_file.docx-2-Matching_RNA_protein
Genes (5): CD44, MS4A1, CD276, FAS, PTEN
